Paper: PMC8042899
Gene lists read by software from the paper's tables and supplementary files (Rummagene). Names were converted to human gene symbols, whatever the organism studied; row order is not kept.

Column: 12711_2021_627_MOESM15_ESM.docx-0-Gene_name
Caption: phosphatidylinositol signaling pathway (e.g., DGKB, PLCG2, and PLCE1) and glycerophospholipid metabolism (see Additional file **15**)  Additional file 15: Table S7. Functional gene categories enriched for the genes within the introgressed genomic regions
Genes (12): ARPC5 DEPDC5 DGKB HSD17B2 LRP2 MPHOSPH6 NCF2 NMNAT2 NPL PLCG2 SMG7 YWHAH
